Source: Rummagene, which extracts columns of genes from supplementary tables. Genes are given as human symbols even where the study used another organism, and not in the table's order.

Genes (24): NEDD4, PAK5, NOXA1, CORO1C, IQGAP2, TOP2A, LRRK2, STAT3, KPNA2, PAK1, CTNNB1, PLCB2, SET, IQGAP3, PAK4, CYCS, BCL2, CAV1, NOS2, FMNL2, CCM2, FLNA, FLNB, DVL3
Column: cancers-12-00665.nxml--Molecular_Partners
Caption: in CRC might involve Rac1 upstream regulators or downstream effector systems (Table 2 and **Table 3**)  Interacting partners and functional consequencesRAC1 Downstream Effectors; Nitric Oxide (NO), Reactive Oxygen Species (ROS) ProductionNOXA1NCF2, P67-PhoxAPEX1/APE1BCL2CYCSNOS2Transcription (co)FactorsCTNNB1DVL3STAT3UNKL, UnkemptKinasesPAK1PAK4PAK5MAP3K1, MEKK1MAP3K10, MLK2MAP3K4, MEKK4MAP3K11, MLK3Scaffolding Molecules/ Rac1 Subcellular Targeting/Cytoskeletton Remodeling, Membrane RufflingIQGAP1, P195IQGAP2IQGAP3SH3RF1, POSHSH3RF3, POSH2CCM2KPNA2YWHA, 14-3-3RAP1GDS1, SmgGDSARFIP2/POR1BAIAP2, IRSp53CTNND1/P120ctnCAV1CORO1CCYFIP1, SRA-1FLNAFLNBFMNL1, FRLFMNL2LRRK2NEDD4-1PARD6A, PARD6B, PARD6GPIK3R1, P85APLCB2SETTOP2A

Paper: PMC7140047
